Paper: PMC12683197
Source: Rummagene, which extracts columns of genes from supplementary tables. Genes are given as human symbols even where the study used another organism, and not in the table's order.

Column: ADHM-14-0.nxml-Table_4-Antibody
Genes (8): BCL11B, DLG4, GFAP, MAP2, PAX6, POU3F2, SATB2, TBR1
